Paper: PMC12458468
Source: Rummagene, which extracts columns of genes from supplementary tables. Genes are given as human symbols even where the study used another organism, and not in the table's order.

Column: NIHPP2025.09.16.676562v1-supplement-1.pdf-1-Dataset
Genes (7): INO80, POU5F1, SMARCA4, SUZ12, CTCF, NANOG, SOX2
